Paper: PMC10794329
Gene lists read by software from the paper's tables and supplementary files (Rummagene). Names were converted to human gene symbols, whatever the organism studied; row order is not kept.

Column: 262_2023_Article_3589.nxml-Table_1-APM_protein_Gene
Genes (7): ERAP1, HLA-E, TAP2, HLA-B, TAP1, HLA-C, HLA-A
